Paper: PMC7460521
Gene lists read by software from the paper's tables and supplementary files (Rummagene). Names were converted to human gene symbols, whatever the organism studied; row order is not kept.

Column: animals-10-01377.nxml--Entry_Name_Uniprot
Caption: spots that were modulated according to the PO, LO, and SBO diets (Figure 2C; **Table 4**)  Differential protein spots in the plasma of Nile tilapia fed experimental diets for 90 daysA2MLKNG1HPXFGGHRG dCDH dC19orf53ZNF501
Genes (7): KNG1 HPX C19orf53 CHDH ZNF501 FGG HRG
